Gene lists read by software from the paper's tables and supplementary files (Rummagene). Names were converted to human gene symbols, whatever the organism studied; row order is not kept.

Genes (63): USP2, SLC10A1, NDUFA10, SELPLG, SIRPG, B3GALNT1, HGSNAT, UGT3A1, DBT, SCNN1A, SIRT2, TMEM217, RANBP3, TUBGCP6, RAX, F2RL2, CRCT1, LIPG, KRTAP19-7, IDE, FBXO10, PEX5L, FZD3, MAP1B, SDHB, CYBRD1, HSPE1, INTS6L, MTHFD1L, PURG, MEF2C, SYT1, STXBP3, TXNIP, LNPEP, USP5, FBN2, TLR6, PRDM7, NPM2, PCSK1, CELSR3, RPUSD2, PROS1, SCARF1, ZPR1, NR4A3, HSPB6, DLC1, SSR2, ARHGEF10, MTMR1, ZNF232, CYB5R4, ANKRD27, CYFIP1, PSMD12, NFE2L1, BZW2, CCDC68, MFAP2, SNURF, PRH1
Column: NIHMS629713-supplement-Supllementary_information_2.xlsx-S_Table_6-Copy_Number-Unnamed_79
Caption: matched normal material from 230 previously untreated lung adenocarcinoma patients who provided informed consent (**Supplementary Table 1**)

Genes (67): EHHADH, ZDHHC2, LOX, F12, CAPSL, CSRNP3, SFSWAP, IFIT2, KRTAP20-1, SRSF4, DDX19B, MCC, TBX5, SETD4, PYCR1, MSH3, FGD2, PIP5K1B, USP2, PCSK7, PCGF3, PTH1R, OSTF1, OR1A1, USP8, CXXC1, TNK1, ZNF449, VPS72, UBE2J1, SIPA1L3, TRIML1, DLK1, TUBGCP4, PHYHIP, GOLGA6L6, MGA, FAM50A, FER, DPY19L3, PRH2, SNX8, DNAJB11, FERMT1, GADD45A, MCMDC2, TNFSF10, NETO1, SYCP1, IPCEF1, HTR2B, DCTN6, MTF1, DLC1, MLF2, C1orf56, ONECUT2, TUSC3, NDUFB3, PDCD2L, WWC2, MTMR11, PDE4D, KHSRP, SNAPC1, NGFR, ST8SIA1
Column: NIHMS629713-supplement-Supllementary_information_2.xlsx-S_Table_6-Copy_Number-Unnamed_80
Caption: matched normal material from 230 previously untreated lung adenocarcinoma patients who provided informed consent (**Supplementary Table 1**)

Genes (66): SLC25A37, THBS3, KBTBD11, PI16, KLRC4, PGGT1B, PTPRG, ST8SIA3, OR1D5, FGF1, SPTB, PNMA2, PSAT1, MEF2C, TIAM2, IDH1, CD180, RECK, CEP44, DDOST, LGSN, GABARAPL2, SLITRK2, ANKRD37, DCAF17, SNRPF, TBX3, PCYT2, CCNB2, HTR3B, SLC2A5, MTHFR, MLLT11, VPS39, DNAJC21, GMPS, UBXN8, ZNF599, PCSK7, GOLPH3L, TAF13, SNX10, NDUFS1, CLVS1, DCUN1D1, SPAG11B, SLC2A3, MRO, EHD4, EIF4A2, LMF2, PLPP2, NAIP, KIF16B, NME1, HAUS5, VPS4B, KRTAP20-2, CCNK, PTHLH, TNFSF13, IFIT1, ZNF527, ATP8A1, FABP6, ATP11C
Column: NIHMS629713-supplement-Supllementary_information_2.xlsx-S_Table_6-Copy_Number-Unnamed_81
Caption: matched normal material from 230 previously untreated lung adenocarcinoma patients who provided informed consent (**Supplementary Table 1**)

Genes (61): SDR16C5, ENTREP2, ADAM28, YBX3, SCARA3, ELP1, MINDY1, NFKBID, TTC23L, RAC3, NDUFA2, TGFB3, TASP1, MSH3, NME2, TCHH, FAT2, FAM187B, SNX25, TDRKH, TWF1, DFFA, SPON2, PLD3, MON1B, NBL1, KRTAP21-1, RAB23, ZNF516, HNF1A, FGF10, ZW10, SLC9A1, TBX15, PARD6G, C6orf89, EIF4G1, SYT1, PIK3R1, DCAF5, KLHL24, UBQLN1, S1PR4, CLIC6, TNFSF12, GPR50, DCTN6, TRA2A, LNPK, SP110, SLC6A12, KAT6A, EIF2B5, SORBS3, OR1E1, SLC28A2, HTR3B, SMAD5, IER3IP1, NDUFAF1, IFIT3
Column: NIHMS629713-supplement-Supllementary_information_2.xlsx-S_Table_6-Copy_Number-Unnamed_82
Caption: matched normal material from 230 previously untreated lung adenocarcinoma patients who provided informed consent (**Supplementary Table 1**)

Genes (61): MAN2A1, NEU2, EPHA3, TPM3, CD160, NEUROG1, TNFSF14, CDCA7, CCNDBP1, CDC14B, UBE4A, SLC6A13, TSPO2, TBX5, KRTAP21-2, RBPMS, PROSER3, MRM2, ALKBH1, NAIP, INPP5A, RAD51C, TCF25, CDC42SE1, IGFBP2, TNFAIP2, YTHDF3, TDG, FGFR4, NPTX1, COQ3, TACC3, SARAF, TNKS, TKTL2, CTIF, FBN2, PTMS, CEP89, TM4SF5, TSHB, SRM, MAGEC1, CCPG1, RARB, NPPA, DYRK4, OR1E2, PIGX, ZNF345, CNDP1, NPM2, DFFB, ELOA2, NUSAP1, NSFL1C, FBXO5, HELT, PNMA2, USP13, ZW10
Column: NIHMS629713-supplement-Supllementary_information_2.xlsx-S_Table_6-Copy_Number-Unnamed_83
Caption: matched normal material from 230 previously untreated lung adenocarcinoma patients who provided informed consent (**Supplementary Table 1**)

Genes (62): TNFSF9, EXOSC3, PHLPP2, MRPL39, GCNT3, OR1G1, NDUFA2, CBR4, USP6, SLCO1A2, CELF3, TRAF3, CLIP3, TBCCD1, OTUD7B, PHF21B, ERLIN2, CLDN1, KCTD9, DHCR24, TMX4, UGT3A2, ZNF382, NPPC, SLC30A9, HMGCLL1, KRTAP22-1, EIF2B2, FER, EMC4, TAF12, TMEFF1, P4HB, MEX3C, RFNG, MAMLD1, GPRC5A, CCT3, UBE4A, VCAM1, PPIC, ADAM18, PTPN6, OR13H1, FOXD1, ITGB1, VXN, TSHZ1, ADAM28, TMPO, SERPINB12, EID1, IGFBP5, TBX3, DLC1, EI24, EPHB1, RGS17, UNC5CL, MAP1B, NXPH1, NPPB
Column: NIHMS629713-supplement-Supllementary_information_2.xlsx-S_Table_6-Copy_Number-Unnamed_84
Caption: matched normal material from 230 previously untreated lung adenocarcinoma patients who provided informed consent (**Supplementary Table 1**)

Genes (62): NPAP1, WNT2B, SLC34A2, P3H2, RABEP1, KCNMA1, GET4, ORC2, DIO1, BCAP31, MAP3K13, AP3D1, TMX3, LSM14A, COPS2, PDE6G, MCC, C21orf91, ACAA2, PTPRO, VPS45, CCDC160, PAM, ZNF566, MTA1, HNF1A, NR2C1, ADAM9, EI24, SPAG11B, ABHD17B, LZTS1, EPHB3, KRTAP20-3, FOXI1, TSHR, PHIP, FGF1, RPL38, CTNNAL1, PDE7B, TUFT1, ZCCHC14, NIM1K, SERPINB11, SPTBN5, TCEA3, PIWIL2, NEUROG1, IHH, PPP2CA, KLHDC7B, CD163, VAMP1, RBPMS, OR3A3, ROBO1, KCTD20, GPCPD1, SESTD1, FEZ1, OPRD1
Column: NIHMS629713-supplement-Supllementary_information_2.xlsx-S_Table_6-Copy_Number-Unnamed_85
Caption: matched normal material from 230 previously untreated lung adenocarcinoma patients who provided informed consent (**Supplementary Table 1**)

Genes (64): SLC25A11, IFT70A, DCTN6, PEX5, DLL1, CGN, ALKBH6, GSE1, GAPDHS, CCZ1, TEAD4, MEF2C, TGM5, TDG, KIF5B, DPH2, ELOA, HYPK, PAFAH2, RAB11B, NKAIN3, FBP2, ROBO2, ELP3, FLT4, CD226, ADAM7, SPRY3, CPXM1, DNAJC28, CSDE1, FEZ1, PNMA1, GOLM1, DAP3, POGZ, HSP90B1, PXT1, ABCF3, DYM, AKIRIN2, FGF10, SEC11C, MRPL12, ARHGAP32, MXD4, SLC33A1, GDF3, CXCR1, PAX3, ETV5, PLPBP, PCDH1, PDK2, KLF13, RANBP3L, LGI4, VRK1, CXorf66, LZTS1, RAD17, PNPLA5, KCNAB3, DDX60L
Column: NIHMS629713-supplement-Supllementary_information_2.xlsx-S_Table_6-Copy_Number-Unnamed_86
Caption: matched normal material from 230 previously untreated lung adenocarcinoma patients who provided informed consent (**Supplementary Table 1**)

Genes (60): KLF4, FGFR4, CORIN, TNFRSF1B, C2CD2L, U2AF1L4, LSG1, RPRD2, TRIP10, TXNRD1, RHPN2, RPS6KB1, TMEM87A, PAX7, XPO7, INTS10, PAM, LRRC1, TNFRSF10D, CFAP96, DSEL, ZCCHC2, ADIPOQ, MECOM, H2AC18, ARHGAP32, PNMA2, OTOR, TNFRSF1A, FYB1, MAP3K1, RPS6KA5, PECAM1, MAGEL2, PZP, MRPL18, PIGB, EPCIP, ZBTB32, RICTOR, DOC2B, OSBPL6, RASA1, LHFPL5, RPL29, DPYD, ZNF687, AURKB, PDCD1, CXCR2, CLSTN3, KIF11, PCDHGC3, NAF1, TMPO, ATMIN, EVI5, SHC3, ZNF275, WARS1
Column: NIHMS629713-supplement-Supllementary_information_2.xlsx-S_Table_6-Copy_Number-Unnamed_87
Caption: matched normal material from 230 previously untreated lung adenocarcinoma patients who provided informed consent (**Supplementary Table 1**)

Genes (60): RTL8B, RBM7, CCDC25, RUBCN, CA14, PAK5, TRIP11, SCN4A, ABLIM1, ZNF532, RPAP1, PARL, NR2C1, CYCS, PCSK1, XRCC3, GRHPR, FANCD2, MALT1, PHB1, RASGRF2, WDR17, H2AC18, PDE6D, RPH3AL, TPI1, PCDH1, MOCS2, TNFRSF10C, NCAPD2, ZBTB17, RIMOC1, PRUNE1, RAD52, MRAP, NOSTRIN, NUTM2F, ADAM28, TREX2, COTL1, EIF3K, UBC, GAS7, FOXD1, LONP1, ALPK2, PEX10, TRIM35, C2CD2L, H2AC20, CDPF1, DLL4, PTTG2, DR1, CLDN20, ZNF30, GABRA1, PPIP5K1, ATXN7, MDGA1
Column: NIHMS629713-supplement-Supllementary_information_2.xlsx-S_Table_6-Copy_Number-Unnamed_88
Caption: matched normal material from 230 previously untreated lung adenocarcinoma patients who provided informed consent (**Supplementary Table 1**)

Genes (61): SERPINE2, PEX14, FAAP24, RBPMS, CLEC2B, CT45A3, SCGB2B2, ENTREP1, LGALS13, PNPLA1, MIOS, NOX3, PCDHGC3, RBM7, RHOBTB2, H2BC21, SEPTIN4, H2AC20, FXR2, TNFRSF10B, HSP90B1, INHA, GALNTL6, MRPL9, DIRAS2, KDM5A, INTS9, NUP35, FOXI1, APBA3, UBE2N, TULP3, DIPK1C, CFAP298, TXNL4A, LDOC1, PFDN1, NBPF14, RPS23, ECE2, CPLX1, SLC30A2, GABRA6, SCN5A, PPP1R42, INO80, FBLN2, MSH3, SCARF1, NRXN3, DDX43, YY1, MFN1, SEC14L1, ZFP42, LIPA, MLYCD, ELAC1, MPZL2, DVL1, AQR
Column: NIHMS629713-supplement-Supllementary_information_2.xlsx-S_Table_6-Copy_Number-Unnamed_89
Caption: matched normal material from 230 previously untreated lung adenocarcinoma patients who provided informed consent (**Supplementary Table 1**)

Genes (63): MAP3K7CL, PGGT1B, PPP1R14D, SRPK3, PRKAR1A, LPCAT3, PLCL1, SF3B3, TXNRD1, XIRP2, GABRB2, H2BC21, H4C14, ASPN, UNG, E2F2, MAT1A, TJP2, SERHL2, SECISBP2L, KIF13B, PGD, DDHD2, SPTLC2, ZNF407, TENT5A, NAIP, HYOU1, SECTM1, SAFB2, TNFRSF10A, RECQL, TNK1, FGF12, SKP1, YEATS2, ZNF181, PCSK1, SLC26A1, TFB1M, TDRD12, CHTOP, VWF, FLT4, SERTAD3, TREML4, CSGALNACT1, MAPRE2, SCNM1, ZBTB25, MPDU1, SPATA4, FRG2, STARD6, SMC4, MPZL2, LZTS1, INPP1, MAVS, LUZP1, RNF216, SCN10A, BLOC1S6
Column: NIHMS629713-supplement-Supllementary_information_2.xlsx-S_Table_6-Copy_Number-Unnamed_90
Caption: matched normal material from 230 previously untreated lung adenocarcinoma patients who provided informed consent (**Supplementary Table 1**)

Genes (62): PSD3, FHIT, ARHGAP11A, PFDN1, SLC12A2, DPF3, SRSF1, ADAT1, PRKCA, GABBR2, KIF13B, PRDM2, CCBE1, VSTM2B, PIK3CD, GABRG2, HYOU1, PMS1, KRTAP26-1, EBF4, CNDP2, CT45A5, MTMR10, NMRK1, ZNF10, FYB1, HR, INPP5D, LCE2B, MCCC1, SCAF4, H4C14, ABCC5, GREM1, MED16, FGF23, PPARGC1A, BAG5, RPL7L1, ATP5MG, POLI, SERTAD1, AIG1, MYH13, ECE1, SEMA3F, FGF17, POTEA, XPO7, PIP5K1A, UBC, ENPP6, NDUFA2, RBM45, SPAG7, MBL2, TOMM7, PIK3R1, KLRG1, CDC50A, ZNF461, TIPE2
Column: NIHMS629713-supplement-Supllementary_information_2.xlsx-S_Table_6-Copy_Number-Unnamed_91
Caption: matched normal material from 230 previously untreated lung adenocarcinoma patients who provided informed consent (**Supplementary Table 1**)

Genes (65): LCMT2, TRIM35, ZNF571, ADNP2, ZNF585B, CHST5, PLAAT1, CHRNA6, NOL8, LRRC23, TMEM106B, C1orf54, TNFSF13, RELCH, UBE2N, ATP5MG, ZNF26, PGGT1B, LMBRD1, FLNB, PNMA3, GDA, PBK, LAPTM5, PSD3, ANXA9, PLA2G2A, CHAF1A, RNF115, TRIB3, JAM2, ITGA6, S1PR1, CT45A6, SRSF2, PITX1, NDUFS4, MGMT, GPR68, RPUSD2, ZNF770, LIAS, GABRA1, GABRP, PPP1R7, SMARCC1, ASB5, SBSN, MAP2K6, SLC22A4, BCAR3, CLPSL1, ALKAL1, ADAMTS8, SCNN1A, CBLN2, SNX9, ATP5MGL, TNK2, ATP5MJ, PLCXD3, ACAP1, MFAP5, LEPROTL1, BBS5
Column: NIHMS629713-supplement-Supllementary_information_2.xlsx-S_Table_6-Copy_Number-Unnamed_92
Caption: matched normal material from 230 previously untreated lung adenocarcinoma patients who provided informed consent (**Supplementary Table 1**)

Genes (61): PLA2G5, NEUROG1, ARID1A, SLC22A5, OVOL2, ALG3, C9orf40, SPANXA1, ZNF853, HCN1, TNFSF12, DMKN, MRPL47, KCNQ5, STAC, GAP43, MKI67, GNA14, EDN2, CFAP210, VTA1, ST8SIA1, ZNF84, TARS2, UNG, LIMCH1, USP5, ZNF395, RHOBTB2, LEPROTL1, DOK2, SLC12A6, ITGA10, PRPSAP1, PIK3R1, KIAA0753, SGCA, IRS1, TRAPPC8, TMOD4, GDF9, PSMD1, EMG1, SLC39A14, TREML1, C18orf54, TUBGCP4, EVA1C, EPG5, LSR, CDC42BPB, TREH, SH2D3A, COG4, RGS9BP, TTF2, TCL1A, ADAMTS8, GABRA6, CT45A1, HAUS2
Column: NIHMS629713-supplement-Supllementary_information_2.xlsx-S_Table_6-Copy_Number-Unnamed_93
Caption: matched normal material from 230 previously untreated lung adenocarcinoma patients who provided informed consent (**Supplementary Table 1**)

Genes (60): SAMSN1, EHD4, ADAM15, ITGA4, C5orf34, FXYD7, PTH2R, PLOD1, KRTDAP, TBC1D1, RFK, PPDPFL, MLF2, CYP2W1, CTAG2, ITGA10, SLC2A3, POU4F3, GATA2, SLC39A14, SMN1, KRTAP24-1, DCUN1D4, BIN3, MPC1, CERS2, PHLPP1, ZNF10, FBXO15, SGSM2, TCL1B, RMDN3, RARS2, SNX27, KCNMB2, SGSH, PSMC5, GPR65, CPNE7, BCL2L10, PITX1, TREH, SENP2, UBR3, P3H3, MSMB, FBXO25, CCDC102B, ZNF140, EBI3, CEP164, GDNF, RGP1, PHC2, GABRB2, KIF13B, NEK4, ASH2L, TM4SF5, FASTKD5
Column: NIHMS629713-supplement-Supllementary_information_2.xlsx-S_Table_6-Copy_Number-Unnamed_94
Caption: matched normal material from 230 previously untreated lung adenocarcinoma patients who provided informed consent (**Supplementary Table 1**)

Genes (64): GNB4, CELSR2, NUDT19, KRTAP27-1, KLRC4, SMIM8, TCTA, PSD3, GFRA3, KIF27, AKAP3, NUMB, TRIM14, PLIN3, CLPSL2, HECA, USP6, SKA1, DUOX2, PPIC, SEL1L3, TEX15, GBE1, ITGAV, RBFA, FGF20, CRNN, SPMIP2, MTMR7, ALX1, PSMD12, CLEC10A, RASGRP1, IGF2BP2, SMIM10, ANP32E, SMARCD2, NR0B2, DNAJC17, ANXA2R, IGSF9B, PTMA, RGS6, MXI1, CDC14A, FXYD5, MYO3B, VPS4A, ARHGAP33, PEX11B, TBC1D1, NEDD4L, ZNF26, SLC6A12, ANKEF1, CEP164, SMN2, EXOSC10, PAM, MRPS6, DNAAF5, ADGRA2, NSDHL, GABRG2
Column: NIHMS629713-supplement-Supllementary_information_2.xlsx-S_Table_6-Copy_Number-Unnamed_95
Caption: matched normal material from 230 previously untreated lung adenocarcinoma patients who provided informed consent (**Supplementary Table 1**)

Genes (61): LYRM2, ZNF84, RTCA, KCNJ13, IL17C, NDUFB8, GFRA4, MYBBP1A, MEGF6, RAD51AP1, FGF20, GHR, FSTL3, SLC6A13, HORMAD1, PDS5A, YBX3, RABEP1, WDR7, PPP2CA, CLDN16, PCDH1, NOP10, BOLA1, GABRP, MAGEC2, IGSF9B, GHSR, SEL1L3, MTUS1, MFHAS1, LEPROTL1, SELENBP1, TRIM60, PTPRN, RTP4, SNX2, PAF1, SUMO2, PYCR1, MELK, CDK2AP1, WDR88, SERF2, KRTAP19-8, BARX1, EXPH5, FCN3, IL20RA, MYEF2, ADAM21, CRIPTO, POU4F3, ADAMDEC1, ZDHHC4, DUSP19, POU3F1, SUSD6, SLC66A2, BNIP5, CFAP53
Column: NIHMS629713-supplement-Supllementary_information_2.xlsx-S_Table_6-Copy_Number-Unnamed_96
Caption: matched normal material from 230 previously untreated lung adenocarcinoma patients who provided informed consent (**Supplementary Table 1**)

Genes (58): GNB5, NDUFAF1, SNX14, PRPF8, PDS5A, PCYT2, APH1A, BAG4, VPS16, PCDHGC3, SLC39A14, WTIP, SARS2, C4orf46, DOK6, ZNF140, UNC93A, GLB1, BRAP, APC2, POLR3GL, MARCHF11, GDF9, PDCD10, TGM4, PEX11B, ADAM20, NSMCE3, PHLDB1, SRP19, KRTAP25-1, MAN2B2, SLCO1A2, NOB1, PPIC, SOX9, CNOT7, MAGEF1, AKR7A2, GLRA1, LRP2, PURA, PIGN, RUSC2, NFKB2, TMLHE, KCNAB3, CCDC68, CHST12, NAA35, PPP1R8, CCAR2, DYRK4, EXPH5, EPHA2, SPANXB1, LSM1, PRPF3
Column: NIHMS629713-supplement-Supllementary_information_2.xlsx-S_Table_6-Copy_Number-Unnamed_97
Caption: matched normal material from 230 previously untreated lung adenocarcinoma patients who provided informed consent (**Supplementary Table 1**)

Genes (60): MAP2, EMC7, RAD17, ENTPD4, ALDH4A1, SLC16A4, ZNF385B, PHLDB1, TSPAN9, SOX5, TAF9, PLEKHO1, PCED1A, ULK1, GLRX, PLXNA3, GPATCH1, NUSAP1, SLC39A6, ANKRD11, CDCA7L, SH2D4A, AREL1, FAM135A, ARHGEF2, KIF1C, RNF152, PCSK1, RAC3, ALX1, SLC28A3, PEX39, PPP2CA, RPE, ZDHHC2, CLEC4M, MTRF1L, FBXO25, GDNF, LCE3D, SLITRK3, SIK2, PRKCZ, ZNF792, GNAI2, SPANXA2, ADAMDEC1, TMEM192, ELAVL4, NODAL, NETO1, SRP68, MAN2B2, GPRC5A, TGFBR2, ZMAT3, ZBTB5, FBXL5, ARPP19, AURKB
Column: NIHMS629713-supplement-Supllementary_information_2.xlsx-S_Table_6-Copy_Number-Unnamed_98
Caption: matched normal material from 230 previously untreated lung adenocarcinoma patients who provided informed consent (**Supplementary Table 1**)

Genes (62): DLK1, ENO1, GFRA3, GM2A, ACP6, NRAP, EMC4, NCAPD3, POLR1E, THRB, OSGIN1, KIAA1586, TBCA, ATP13A3, RASA1, HSPB6, CD101, CT45A2, GLP2R, CNOT7, RWDD4, RTTN, SAMD4B, ABCA7, SIK2, RADIL, GNE, PAK6, PHYHIP, AHI1, CD163, KRTAP20-4, KATNAL2, RAD51C, PSMB2, GNAT1, PURA, EIF4G3, FBXL5, HAUS7, TECPR2, NKAIN3, VAMP1, GABARAP, RPL37A, ZNF726, SSTR2, SLC27A2, EEA1, NSG1, PDE4D, FGF20, MRPS26, MYO1B, BAGE5, SEC22B, CDK2AP1, NLGN1, KLHL23, SLC25A37, STRAP, PDLIM2
Column: NIHMS629713-supplement-Supllementary_information_2.xlsx-S_Table_6-Copy_Number-Unnamed_99
Caption: matched normal material from 230 previously untreated lung adenocarcinoma patients who provided informed consent (**Supplementary Table 1**)

Genes (65): DYNAP, HMG20B, PURG, THEM4, SPTBN5, GOLGA4, CCNK, TEAD4, ZNF521, FAM184B, KNL1, GPR176, RFNG, GDF3, KLHL7, GHR, PTAFR, BAGE4, ARHGAP29, IL17REL, PPP1R1C, MRO, MYL1, RMND1, GRK6, GABRQ, RASAL1, RASGRF2, PER3, SCARA3, RRAGD, NTN1, BRAP, TCF7, SUPT4H1, ARHGEF12, PRIMPOL, ADAMDEC1, C6orf132, NIP7, GOLGA5, SAG, ZNF420, NSG1, RAD17, NLRP1, CREB3, OAT, EBF2, KRTAP22-2, MED29, SORBS3, PFDN1, EPB41, NCBP2, IPPK, TCF24, PRR4, NCAPD3, GPHRB, CLDN24, TBL1XR1, CHD1L, DDRGK1, TKT
Column: NIHMS629713-supplement-Supllementary_information_2.xlsx-S_Table_6-Copy_Number-Unnamed_100
Caption: matched normal material from 230 previously untreated lung adenocarcinoma patients who provided informed consent (**Supplementary Table 1**)

Genes (60): PDE4DIP, STK31, NAB1, MAP6D1, TBCD, SLC38A11, P4HA1, TPGS2, GOLGA7, FAM184B, CLSTN3, WNK2, UNC13B, TRIML2, TMF1, GABPB2, BOD1L2, GPR78, ARHGEF12, HDHD2, CNOT7, RAP1GAP, SIK3, ULK1, TNFRSF1A, CCL20, OAZ3, GOLGB1, MAP3K6, FHIP2B, BAGE3, RAP1GAP2, GPX3, GLRA1, PGGT1B, KRTAP21-3, ZNF565, CTDSPL2, DCAF5, SARAF, PRDM13, NDUFAF5, SEC22B, PHF10, NR2F1, TUBB4A, PHB2, STX8, MED6, PDZD4, AVEN, RPL38, PLCH1, EPHA8, NPM2, PPFIA2, RASA1, PSENEN, RPS23, GINS2
Column: NIHMS629713-supplement-Supllementary_information_2.xlsx-S_Table_6-Copy_Number-Unnamed_101
Caption: matched normal material from 230 previously untreated lung adenocarcinoma patients who provided informed consent (**Supplementary Table 1**)

Genes (60): OIP5, THBS4, GP5, ZDHHC2, BACH2, SECISBP2, TIMM44, PTGR3, PIGZ, TRAPPC2L, VSIG2, RASGRF2, DLC1, GRIA1, GLRX, MAPKAPK5, GPR155, SKP1, RPH3AL, PAPOLB, SIK3, ZCCHC4, KCTD9, SLC25A44, KLF13, CAMTA2, PIK3R1, PAX2, DENND6B, TNIK, FBLN5, MRPL12, ATP10A, EEA1, C2CD5, SETBP1, EPHB2, ERMARD, CHD1L, TPI1, CLEC3B, SLC4A3, FAM3A, ZNF343, TBX2, RBBP4, GPR78, PURG, CCDC110, NUCLEOLIN, PARD6G, DPY19L3, KLRK1, MRPS21, SEMA4D, ALKBH1, DUSP26, TCHHL1, DHRS3, ZNF302
Column: NIHMS629713-supplement-Supllementary_information_2.xlsx-S_Table_6-Copy_Number-Unnamed_102
Caption: matched normal material from 230 previously untreated lung adenocarcinoma patients who provided informed consent (**Supplementary Table 1**)

Genes (63): VSIG2, ANP32B, RPTN, VAMP3, GABARAPL1, RPS6KB1, PAXBP1, KDM6B, SEMA6B, RPS23, UBE2B, SLC12A2, SPANXD, ZDHHC2, TOMM6, TIMP2, C1GALT1, EIF2B2, EPS15, PDE4DIP, AGPAT4, CNDP1, FXR2, DCAF10, SLC25A37, NRSN2, KCNG2, ANAPC4, TNNC1, BACE1, ZNF599, DENR, GM2A, HNRNPA3, WWOX, SLC11A1, BAHD1, PINX1, ZCCHC4, SPANXB1, CYP4V2, PCBD1, ADAMTSL4, NR3C1, SETDB1, BATF, PIM3, TULP3, PITX1, GP9, RASAL1, B3GNT5, MCF2L2, HMBOX1, GJD2, RHCE, SPAG11B, ELOVL5, DUOX1, NDUFA10, NCAPD2, LIN37, SMIM21
Column: NIHMS629713-supplement-Supllementary_information_2.xlsx-S_Table_6-Copy_Number-Unnamed_103
Caption: matched normal material from 230 previously untreated lung adenocarcinoma patients who provided informed consent (**Supplementary Table 1**)

Genes (58): BCO1, FAM187B, ATP11B, MAGEL2, OASL, SLC22A4, EXTL1, H3C14, NDUFB3, TULP4, TOP2B, CCDC152, CLEC2B, PDE6C, PPFIA2, DCTN6, ANAPC4, MTA1, FAM20C, LAP3, VWF, THEMIS2, LRIG2, SLC7A10, RNF122, STARD9, GRM6, GRK6, SPANXC, TUT7, VDAC1, DRC9, MPDU1, SPTLC1, SCN4A, FAN1, CIMAP1B, PANK2, TK1, XCR1, ZZEF1, IFFO1, SLC25A37, CABYR, PNPLA6, SIVA1, SMAP1, SERPINB12, SP100, TRIM29, PIWIL2, SKP1, RHD, SCARA3, BACE1, UBAP2L, CRCT1, CERS6
Column: NIHMS629713-supplement-Supllementary_information_2.xlsx-S_Table_6-Copy_Number-Unnamed_104
Caption: matched normal material from 230 previously untreated lung adenocarcinoma patients who provided informed consent (**Supplementary Table 1**)

Genes (56): EXTL2, LGALS14, TRIM29, H6PD, DYNLL1, PGAM1, SMC2, METAP1D, SPAG7, CEP152, PPIC, SV2A, FUNDC2, VPS18, PRR5-ARHGAP8, PLPPR4, UQCR11, C1orf56, SARAF, PNMA2, NDUFS1, CNTNAP3, NUDT18, LAP3, LIX1L, VPS8, ELP3, PNMA1, SPP2, SLC22A5, GPX3, NECAP1, KLHL5, ATP13A4, XRCC4, RPA2, SERPINB11, SCARA3, TERF2IP, GTF2H2, CADM1, SLC12A2, HMSD, TRIM25, CYYR1, GPR15, FGF23, MAPKAPK5, ANKMY2, PROSER3, UBA7, SEC14L1, ABCC9, ADAM33, NPC2, DLL4
Column: NIHMS629713-supplement-Supllementary_information_2.xlsx-S_Table_6-Copy_Number-Unnamed_105
Caption: matched normal material from 230 previously untreated lung adenocarcinoma patients who provided informed consent (**Supplementary Table 1**)

Genes (56): CCDC141, SBNO2, CIART, PPP2CA, RPL11, SEC11C, ACAP2, PITX3, SMN1, DENR, ST8SIA4, SEPSECS, ZNF106, SMG6, PRRG3, SECTM1, TSHZ3, SRSF9, SYCE3, GPR27, ACTL7B, RPS6KA5, MAPKBP1, ADGRG6, CROCC, EYA3, POU2F3, NECAB2, DOCK5, RBAK, OLIG1, ACAP1, CLEC4E, MFAP5, INTS10, OGFRL1, LPCAT3, CADM1, VEZF1, GZMA, RMI1, SV2A, STAT1, DENND4B, GOLPH3L, KCTD9, FYTTD1, GRIA1, SEL1L2, UBP1, KLHL5, SARAF, AHSA1, ADAM28, INO80, SLC22A4
Column: NIHMS629713-supplement-Supllementary_information_2.xlsx-S_Table_6-Copy_Number-Unnamed_106
Caption: matched normal material from 230 previously untreated lung adenocarcinoma patients who provided informed consent (**Supplementary Table 1**)

Genes (54): PURA, AP3M2, NPVF, NSD3, ARFGEF3, HINFP, REEP5, MANEA, TRIP11, WSCD1, KLF3, TRIML1, RBM8A, STAT4, COIL, CYP46A1, KIAA0753, SLC22A5, SALL3, NEU2, OASL, CHAC1, LRFN1, USP5, SEPSECS, PLAU, HJV, F3, SRSF1, GALNT4, DEFB126, SMN2, MINDY1, ZNF569, GALNT8, TRPM3, GPX1, POU2F3, KLHDC4, DSEL, KLRG1, USP4, GZMK, NR3C1, ZBTB40, GOLGA8A, RPL22, PPP1R14D, CCDC25, TIPARP, BRCC3, KDM4B, ACTL7A, KCTD9
Column: NIHMS629713-supplement-Supllementary_information_2.xlsx-S_Table_6-Copy_Number-Unnamed_107
Caption: matched normal material from 230 previously untreated lung adenocarcinoma patients who provided informed consent (**Supplementary Table 1**)

Genes (57): HYDIN, KRTAP13-1, SNX2, LRRC23, STX18, FAM110A, KLF3, CTDNEP1, CDC42SE1, GRM2, RAD17, GKAP1, SMN1, PNLIP, FAAH, CDH20, TNP1, KATNBL1, INTS15, SERF1A, PINX1, CD99L2, ZNF570, RTF1, PAPOLA, ANKRD35, REXO2, SGSM2, NRXN3, RPS6KA1, CRADD, ZFR2, ZNF703, MFN2, RBPMS, NHSL1, UBXN7, CPLX4, SRSF2, GRAMD1A, GRM6, TSPAN2, AGPAT5, UQCRC1, GPR162, MTMR10, HARS1, HAUS1, MLF2, HINFP, LRCH3, AKAP1, PIWIL2, GADD45G, SCAMP3, DYNLL1, NEUROD1
Column: NIHMS629713-supplement-Supllementary_information_2.xlsx-S_Table_6-Copy_Number-Unnamed_108
Caption: matched normal material from 230 previously untreated lung adenocarcinoma patients who provided informed consent (**Supplementary Table 1**)

Genes (59): PTPRU, ZFP14, CYFIP1, ELP5, CLEC2D, SLC4A11, HEXB, PLEKHG1, RASA1, CDH19, SRSF9, EVX2, MICALL2, CLEC10A, SSPN, REXO2, DDI2, CEP19, DEF8, ARHGEF26, SPIN1, FABP3, SPOCK1, ENC1, PIWIL2, ALPK2, ZNF770, ARHGEF18, KHDC1, BNIPL, TNS1, ZNF567, TTI2, INTS9, WDR76, GTF2H2, ELP3, NFE2L2, PNLIPRP1, GRM7, ISCA1, HRK, OTUD7B, SGCA, ACOT2, ANKRD37, SF3B4, EPX, TCP10L, SMN2, EMG1, STX18, VIPR1, ATP9B, BCAS2, H2AB3, ERLIN2, FGFRL1, AKAP5
Column: NIHMS629713-supplement-Supllementary_information_2.xlsx-S_Table_6-Copy_Number-Unnamed_109
Caption: matched normal material from 230 previously untreated lung adenocarcinoma patients who provided informed consent (**Supplementary Table 1**)

Genes (56): TUBA4A, GPR63, LZTS1, SGSH, INTS10, GSK3B, CSGALNACT1, SRP19, REEP4, WNT5A, COPS7A, OR8B8, GPR160, NPPC, SHPK, KLRC4, C8orf44-SGK3, AP3B1, ZNF484, CELA3A, FBXL18, TMEM62, HINT1, ZNF383, LMLN, MYBBP1A, FGFRL1, CHODL, FCGR1A, SPTLC2, TMED10, CHTF8, PIAS3, SCNN1D, TMEM185A, ARID1B, ZNF529, ELP3, SEC61B, AXIN2, LOXHD1, CYTL1, GALNT4, PGLYRP4, MGA, WARS2, TIMM21, PNLIPRP2, SNX2, P3H3, GZMA, RASGRF2, PIP5K1C, HAUS2, MCM8, PPIAL4A
Column: NIHMS629713-supplement-Supllementary_information_2.xlsx-S_Table_6-Copy_Number-Unnamed_110
Caption: matched normal material from 230 previously untreated lung adenocarcinoma patients who provided informed consent (**Supplementary Table 1**)

Genes (55): OR8B8, ZNF35, OR8G1, HAX1, COL21A1, ELL3, INTS10, CYTL1, AKAP3, SDHB, HR, PLPBP, ZCCHC3, CERKL, SMARCD2, TMEM181, PPFIBP1, TTYH3, DMXL2, SPOP, ST8SIA5, CRADD, LIN7A, GZMK, SUMO1, SLITRK2, STMN4, LGI4, CEPT1, TRIM61, SPOCK1, HK3, PDLIM4, PTPN21, RPS23, DIPK1C, WASF2, PPA1, ARHGAP45, KLHL6, GTF2E1, PRX, BAG5, TXNL4B, ORC2, TAF7, SH3TC1, RMDN3, CEP78, CCDC25, SLC35D2, FETUB, AIPL1, TAS2R9, PRPF8
Column: NIHMS629713-supplement-Supllementary_information_2.xlsx-S_Table_6-Copy_Number-Unnamed_111
Caption: matched normal material from 230 previously untreated lung adenocarcinoma patients who provided informed consent (**Supplementary Table 1**)

Genes (58): PPP1R3C, RBM47, HELT, PNMA6A, PBK, PAX3, IFRD2, PALM2AKAP2, SHC2, S100A14, SP5, XPO7, NIPA2, SFPQ, OR8G1, MAK16, KIF1C, DNAJC17, ZCCHC7, PPM1D, VWA5B2, SPACA1, GYG1, STARD6, TAS2R8, HRK, SCRT2, LCE4A, SLCO1B1, SUMO2, PLPP1, BRF2, LIPI, CCDC25, USP42, FGR, SOCS2, YBX3, HMGCR, VIL1, BANP, VPS39, HARS1, SH3TC1, TIMM8B, ATP5MJ, TAF9, RMC1, SRP19, SKP1, RNF167, SPTBN4, PIAS3, ERG28, ZBTB2, ANGPTL7, LAMP3, SYNE4
Column: NIHMS629713-supplement-Supllementary_information_2.xlsx-S_Table_6-Copy_Number-Unnamed_112
Caption: matched normal material from 230 previously untreated lung adenocarcinoma patients who provided informed consent (**Supplementary Table 1**)

Genes (55): CGN, PDE8B, RAX, SRSF4, TAF7, PDPR, GABARAP, ARK2N, VAV3, WNT6, RAD51AP1, RPL36, DGKE, POFUT3, FATE1, AGPAT5, HAMP, HCAR3, HEXB, FRMPD1, SH3BGRL2, SENP3, TRIM35, VASH1, HMGCS1, PIGG, OR8B2, CDIN1, RBM47, TMEM41A, TBCA, SLC12A2, ABRACL, DYRK4, PSMG3, CDC42BPB, HCLS1, ZNF395, MGME1, NBPF11, SOX9, KCNMB3, SEMA6C, FHL3, MAPKAPK3, TAS2R7, HNRNPR, NOP10, INTS9, ZNF540, ANKRD20A1, TIMM8B, ENTREP2, PDCD1, PPP3CB
Column: NIHMS629713-supplement-Supllementary_information_2.xlsx-S_Table_6-Copy_Number-Unnamed_113
Caption: matched normal material from 230 previously untreated lung adenocarcinoma patients who provided informed consent (**Supplementary Table 1**)

Genes (55): LAMTOR5, CHLSN, CCBE1, SNW1, PBOV1, TMEM44, XRCC5, QNG1, CHMP7, AP4E1, SRRM1, ACAD8, NLRP1, POLR3C, ZFYVE19, TCL1B, NSMCE3, PIGG, HINT1, TCF7, ENDOU, INTS9, ZNF687, MCHR2, ZNF510, FOXE3, CBX4, HIP1R, EOLA1, HMMR, PDE1A, RFWD3, HGD, NUDT17, TAF9, TAS2R13, RHOBTB2, TIMM13, SKI, SLC22A4, CXXC1, CSGALNACT1, OR1A2, DCAF16, ZNF585A, OR8B2, LIN7A, SP2, GOLIM4, CATSPERG, P4HA2, DEFB103B, SEMA3B, DTD1, HSBP1L1
Column: NIHMS629713-supplement-Supllementary_information_2.xlsx-S_Table_6-Copy_Number-Unnamed_114
Caption: matched normal material from 230 previously untreated lung adenocarcinoma patients who provided informed consent (**Supplementary Table 1**)

Genes (56): FAXC, TBCA, ARHGEF15, PCNX1, SLC52A3, GPRC5A, RASSF9, PERP, HR, CCNDBP1, SLMAP, PRUNE1, NR2F1, ST8SIA3, SLC22A5, LCE5A, FRMD5, CNKSR1, DNAH17, SCHIP1, B3GAT1, SRP68, PDE6D, TSPAN9, CARD19, VPS37A, CBLN2, THAP8, HSPB3, ZNF142, PRODH2, FOXD2, CARD11, SOCS2, DDX19A, HK3, PHOSPHO2, DAZAP1, TAS2R10, HNRNPAB, CAMK2N2, TXNIP, RGS6, ACAD8, BIN3, CSGALNACT1, POLR3C, DDHD2, DCAF16, SLC2A5, CCNQ, EMC7, HABP4, HRH1, OCIAD1, PRF1
Column: NIHMS629713-supplement-Supllementary_information_2.xlsx-S_Table_6-Copy_Number-Unnamed_115
Caption: matched normal material from 230 previously untreated lung adenocarcinoma patients who provided informed consent (**Supplementary Table 1**)

Genes (57): STRAP, SMN1, C19orf33, ERP44, HNRNPH1, UBE4B, FZD5, U2AF1L4, TGFBI, B3GAT1, NMD3, C18orf63, HMGCR, HRG, PMVK, CFAP96, HSPA12B, TM4SF19, PNMA5, TAS2R14, SLC9A1, ABCC3, PELP1, PBK, C18orf54, NKX2-6, SMOC2, FMO5, EID1, ZNF821, TXNIP, SUSD6, TNRC18, PAK6, PJVK, DCPS, HCAR3, OCIAD1, PIWIL1, TTLL5, SSTR2, ATG12, GJA10, COMMD8, MTUS1, RIIAD1, KIF13B, IER3IP1, DISP2, TCF7, PDK1, MRPL9, SCAF11, RAP1GAP2, SRGN, HR, MANF
Column: NIHMS629713-supplement-Supllementary_information_2.xlsx-S_Table_6-Copy_Number-Unnamed_116
Caption: matched normal material from 230 previously untreated lung adenocarcinoma patients who provided informed consent (**Supplementary Table 1**)

Genes (54): NR2F1, CABP1, ZNF395, ACOX2, ZNF639, TMC2, MAD2L2, ELOA2, SMN2, TRMT9B, SLC71A2, PBK, HYCC1, COMMD8, SMC5, CAMTA2, CLEC4A, PRR4, RGS9, KRTAP15-1, FGF22, USP45, DCPS, UNC5D, RPL39L, MTOR, PRKG1, RCOR1, HES1, ZDHHC7, AP4B1, CHST8, ENTREP3, THEM5, SRM, SCNM1, NPAP1, TIMM22, HIP1R, SCG2, RAB39B, CHRFAM7A, ZBTB44, NREP, TMEM33, HRH2, PSD3, THBS4, KNL1, SERPINE2, CD163, ALDH8A1, SUPT4H1, HMGCS1
Column: NIHMS629713-supplement-Supllementary_information_2.xlsx-S_Table_6-Copy_Number-Unnamed_117
Caption: matched normal material from 230 previously untreated lung adenocarcinoma patients who provided informed consent (**Supplementary Table 1**)

Genes (54): PHTF1, BAP1, RASSF9, TBCD, NCOR2, BIN3, ULBP3, HEBP1, KDM6B, UBE2B, HMMR, PLCL1, ZNF395, HYPK, SLITRK4, TBC1D20, SCGB2B2, FZD7, GALR2, LGI2, MEX3C, DNAJC19, PACS2, CCAR2, JTB, PLEKHG2, PEBP4, ZBTB44, PHB2, SP9, AVEN, HSD17B4, THYN1, RSRC1, HTR1F, TAX1BP3, AREL1, TJP3, TMEM33, TGFBI, SNX2, FUCA1, FAM120A, PDPN, TAF12, GALNTL6, AOPEP, FBXO15, NBPF15, LEPROTL1, MAPK8, VAC14, TIPE2, MED21
Column: NIHMS629713-supplement-Supllementary_information_2.xlsx-S_Table_6-Copy_Number-Unnamed_118
Caption: matched normal material from 230 previously untreated lung adenocarcinoma patients who provided informed consent (**Supplementary Table 1**)

Paper: PMC4231481 (part 3 of 10)
